Paper: PMC12260112
Gene lists read by software from the paper's tables and supplementary files (Rummagene). Names were converted to human gene symbols, whatever the organism studied; row order is not kept.

Column: 41598_2025_10541_MOESM1_ESM.xlsx-Supplementary_Table_1-AIM2
Genes (8): APIP BAK1 BAX CARD16 CARD18 CARD8 CASP1 CASP3

Column: 41598_2025_10541_MOESM1_ESM.xlsx-Supplementary_Table_1-CHMP4A
Genes (9): CHMP4B CHMP4C CHMP6 CHMP7 CTSG CYCS DDX3X IL31RA PJVK

Column: 41598_2025_10541_MOESM1_ESM.xlsx-Supplementary_Table_1-DHX9
Genes (8): ELANE GBP1 GBP2 GBP3 GBP4 GBP5 GPX4 GSDMA

Column: 41598_2025_10541_MOESM1_ESM.xlsx-Supplementary_Table_1-GSDMB
Genes (7): GSDMC GSDMD GSDME GZMA GZMB HMGB1 IL18

Column: 41598_2025_10541_MOESM1_ESM.xlsx-Supplementary_Table_1-IL1A
Genes (8): IL1B IL6 IRF1 IRF2 MEFV NAIP NLRC4 NLRP1

Column: 41598_2025_10541_MOESM1_ESM.xlsx-Supplementary_Table_1-NLRP12
Genes (8): NLRP2 NLRP3 NLRP6 NLRP7 NLRP9 NLRX1 NOD1 NOD2

Column: 41598_2025_10541_MOESM1_ESM.xlsx-Supplementary_Table_1-PJVK
Genes (8): PLCG1 PRF1 PRKACA PYCARD PYDC1 SCAF11 SERPINB1 TIRAP

Column: 41598_2025_10541_MOESM1_ESM.xlsx-Supplementary_Table_1-TLR4
Genes (5): TNF TNFRSF25 TP53 TP63 ZBP1
